Source: Rummagene, which extracts columns of genes from supplementary tables. Genes are given as human symbols even where the study used another organism, and not in the table's order.

Genes (5): STX2, CPA1, CPM, TIMP1, TREX1
Column: dev_50_11_2539.pdf-6-Variable

Paper: PMC4221000
